Paper: PMC10892608
Gene lists read by software from the paper's tables and supplementary files (Rummagene). Names were converted to human gene symbols, whatever the organism studied; row order is not kept.

Column: sensors-24-01066.nxml-Table_5-Unnamed_0
Genes (5): C5 C3 C4A C6 C2
